Gene lists read by software from the paper's tables and supplementary files (Rummagene). Names were converted to human gene symbols, whatever the organism studied; row order is not kept.

Genes (20): ALDH1A1, APOD, ATP11A, CLDN1, CSGALNACT1, FNIP2, GASK1B, ITPR1, LAMC2, LOX, LRP1, MYO6, PDE3B, PLA1A, PLA2G7, PLAT, SLPI, TCIM, TGM4, TM4SF1
Column: jci-128-96551-s002.xlsx-Human_ERG_fusion-Gene; jci-128-96551-s002.xlsx-Human_ERG_fusion_SPOP-Gene
Caption: Supplemental Table 1

Genes (142): ACADSB, AKAP10, AKR1A1, AKTIP, ANKRD29, ANO1, AREG, ARHGEF7, ARID2, ARNT2, ASAP1, ASB3, ATOH8, ATP6V0E2, BMPR1A, BMPR2, BRD2, BRPF1, CDH11, CDO1, CEP131, CEP290, CHCHD6, CHD9, CHKA, CHST15, CNP, COMT, CPLX2, CSTF2T, DENND2B, DOK4, DUSP5, EPDR1, FAM174C, FAM180A, FAM8A1, FAXC, FBXO4, FMR1, GALNT18, GATA3, GFUS, GON4L, GPC4, GSTM2, GYPC, HOOK3, HOXA11, HTRA2, ISLR2, ITGA1, KCTD13, KCTD14, KIAA1143, LHFPL6, LIX1L, LONRF3, LRBA, LRRC17, LXN, MCAT, MICU2, MIER1, MKRN1, MPC1, MTO1, MVB12B, MYO5A, NAT1, NDRG3, NEDD9, OVCA2, PAPSS2, PARS2, PCCB, PCDH18, PCGF1, PDE9A, PDGFRB, PDK1, PDLIM5, PFKFB4, PHOSPHO1, PLA2G7, PLAGL2, PMP22, PODXL2, POLDIP3, PPCS, PRKAR1A, QTGAL, RAB2B, RAD51D, RBL2, RBM43, RBMS2, RFX7, RIGI, RNF157, RPS15A, RTL5, RTL8B, SBF2, SCCPDH, SELENOM, SGCE, SH3BGRL, SH3BGRL2, SH3D19, SHKBP1, SLC14A1, SLC18B1, SLC22A5, SPTAN1, SRPK1, SULF2, SVBP, SWAP70, SYN3, SYT11, TACC1, TAOK1, TCF7L1, TIMMDC1, TIMP3, TLR3, TMEM167B, TMEM181, TMEM184C, TNKS, TOP2B, TRPM6, TSPYL1, TSPYL4, UFC1, VEGFC, XYLB, YIPF4, ZC3H8, ZFP90, ZNF672
Column: jci-128-96551-s002.xlsx-Mouse_SPOP-Hgene; jci-128-96551-s002.xlsx-Mouse_SPOP_Human_ERG-Hgene
Caption: Supplemental Table 1

Genes (120): ACADSB, AKAP10, AKTIP, ANKRD29, ANO1, AREG, ARHGEF7, ARID2, ARNT2, ASB3, ATOH8, ATP6V0E2, BMPR1A, BMPR2, BRD2, BRPF1, CDH11, CDO1, CHCHD6, CHD9, CHKA, CNP, COMT, CPLX2, CSTF2T, DENND2B, DOK4, EPDR1, FAM174C, FAM8A1, FBXO4, FMR1, GATA3, GFUS, GPC4, GSTM2, GYPC, HOOK3, HOXA11, HTRA2, ISLR2, ITGA1, KCTD14, KIAA1143, LHFPL6, LONRF3, LRBA, LRRC17, LXN, MCAT, MIER1, MKRN1, MTO1, MYO5A, NAT1, NDRG3, NEDD9, OVCA2, PAPSS2, PARS2, PCCB, PCDH18, PCGF1, PDE9A, PDGFRB, PDK1, PDLIM5, PFKFB4, PHOSPHO1, PLA2G7, PLAGL2, PMP22, PODXL2, POLDIP3, PPCS, PRKAR1A, QTGAL, RAB2B, RBL2, RBM43, RBMS2, RFX7, RIGI, RNF157, RPS15A, RTL5, RTL8B, SBF2, SCCPDH, SGCE, SH3BGRL, SH3BGRL2, SH3D19, SHKBP1, SLC14A1, SLC22A5, SRPK1, SULF2, SVBP, SWAP70, SYN3, SYT11, TACC1, TAOK1, TIMP3, TLR3, TMEM167B, TMEM184C, TNKS, TOP2B, TRPM6, TSPYL1, TSPYL4, UFC1, VEGFC, XYLB, YIPF4, ZC3H8, ZFP90, ZNF672
Column: jci-128-96551-s002.xlsx-Mouse_SPOP_ERG_PTEN_WT-Hgene; jci-128-96551-s002.xlsx-Mouse_SPOP_ERG_PTEN_Loss-Hgene
Caption: Supplemental Table 1

Paper: PMC5749531
